Paper: PMC6082145
Source: Rummagene, which extracts columns of genes from supplementary tables. Genes are given as human symbols even where the study used another organism, and not in the table's order.

Column: v1.xml-Table_1-Gene
Genes (7): IL17A IL18 TSPO GAPDH IL12B IL23A IL17F
